Source: Rummagene, which extracts columns of genes from supplementary tables. Genes are given as human symbols even where the study used another organism, and not in the table's order.

Genes (5): ATP5PF, F2, F3, F5, F7
Column: 1475-2875-10-112.nxml--Concentrations_μg_mL; 1475-2875-10-112.nxml--Plant_Samples
Caption: To evaluate the anti-malarial effects of plant CE/fractions against chloroquine-sensitive (3D7) and -resistant (S**2**)  C. pluviosa IC50 values (μg/mL) for crude extract and its fractionsCEF1F2F3F4F5F6F7

Paper: PMC3112450
